Paper: PMC9136641
Gene lists read by software from the paper's tables and supplementary files (Rummagene). Names were converted to human gene symbols, whatever the organism studied; row order is not kept.

Column: cancers-14-02316.nxml--Selected
Caption: trisomy 10 and monosomy 15, and also revealed 18 additional sub-chromosomal aberrations (Figure 2, **Table 1**)  Copy number aberrations detected by aCGH analysisEBF1MAD1TWIST1SKAP2 ex. 6–13SKAP2 ex. 1–5TARPIKZF1CCND2ETV6
Genes (6): CCND2, EBF1, ETV6, IKZF1, TARP, TWIST1
